Gene lists read by software from the paper's tables and supplementary files (Rummagene). Names were converted to human gene symbols, whatever the organism studied; row order is not kept.

Genes (448): BBS9, ZNF543, SLC9B1, SLC4A5, RSPO3, SUPV3L1, AJAP1, CILK1, MEIS2, SAMD13, EBF3, HIKESHI, BCL7A, CRYGN, BMP5, DOCK2, VANGL2, MBP, DTNA, U2AF1L4, FGF1, MAGI2, KLHL32, VEGFA, NID1, CDH1, AKAP6, GJA10, RELN, NLRP9, CPXM2, HMGB1, COX6A2, L3MBTL3, YIPF1, TET1, LRIG1, ATP6V0A4, KCNH8, ESRRG, BACH2, UBE2D3, HTRA2, M1AP, DLG2, MAP9, GGA3, MDGA2, CAPN5, VNN2, ZNF264, LRRTM4, LPCAT2, CACTIN, AFMID, PCSK6, TP63, NR3C1, SNTB1, CBS, NCOA7, CREB5, ZGRF1, CNR2, RNASET2, FMNL2, CA1, ELAPOR2, WSCD1, MAGI1, SNCG, FRMD3, DNMT3A, SGCZ, NRXN3, KCNE2, LACTBL1, EIF2AK2, LOXL3, PRDM1, CCN6, SNTG2, COL9A1, PALM, WNT5B, IQCF3, SYNM, SLC1A4, FLAD1, EMCN, ATXN7L1, NKAIN2, LINGO2, XIRP2, MCTP2, PHACTR2, DLG1, CSNK1A1, ASF1A, DACH1, SV2B, PRSS38, CCL26, NOS1AP, MARCHF1, TMEM250, GPRC6A, ZFP69, RIPK1, ANKRD50, DIXDC1, CHN1, RAD51B, SYNE2, TBC1D5, ARHGEF37, ARHGEF18, FAM90A1, BCLAF1, TM2D1, BMP10, GFM2, ZNF451, AK7, CALN1, SHPK, TVP23A, ZNF550, HK2, GRAMD2B, GUCY1B1, ANTXR1, TTC23, PPFIA2, PTPRN2, POTEC, ARHGAP25, MTOR, HS3ST2, GPC6, SH3GL2, ASCC2, SLC25A10, DSCAM, ATP8B3, TANGO6, TTC12, ANGPT2, MRPL55, PTPRD, RXFP1, MTCL3, LHFPL3, COL25A1, KMT2B, LSM14A, KHDRBS2, KIR3DL2, MCM9, PKP2, NFIB, ZFP41, LAMA2, EFNA3, LIN37, SORCS1, LAMA4, RFX1, ZNF804B, ZBTB7B, GOPC, DOK6, RASGRF2, TTN, ZNF460, MISP, PMM2, TTC28, SLC13A3, ZNF480, RBFOX1, TCF7, ERC1, ZNF280D, MTMR7, TEX26, PARP1, U2AF1, TLX2, SORCS2, OBSCN, ADGRB3, RUNX1, FLACC1, GDA, PDSS2, SNX25, MMS19, GSTA4, LDLRAD4, CFAP70, ZNF829, ABI1, PSTPIP2, MRPL12, MKNK1, SHARPIN, SULT1E1, KCNB2, DNAI4, USP29, MLIP, TRDN, WNT9A, SOBP, TDP1, DCTN1, ELOVL5, NT5M, DPM3, IGLL1, RNF111, SDK1, NDST3, SDC1, ARHGEF38, SERPINB11, KITLG, MYO1E, GIPC3, THRB, PRDM5, PLCL2, IDE, ZBTB7C, NELL1, PDE7B, EYS, WWOX, FOXC1, DCBLD1, NDNF, TAFA2, CHRNB3, PKNOX2, SYNE1, MMRN2, SS18L1, GALNT17, HS3ST5, CAMTA1, ZNF385B, RUFY2, IQCF2, CACNA1C, NUBP1, MTMR3, TRPM3, PTPRR, ZMYND19, GPR6, MICU3, OXLD1, ZDHHC2, RASGRF1, FRMD8, NAALADL2, SEMA3A, MCHR2, SLC29A3, SGCD, CTNNA3, FOXB1, CDH3, TRAK2, EXD3, GPC5, POC1A, CASR, APLF, CIITA, PDGFRL, SLC9B2, SYNPO2, TPD52L1, CCDC137, CLIP4, MAP3K5, ARRDC1, SYT16, LRP2BP, PDZRN4, ROBO2, RPH3AL, SEMA4D, MAP7, MOXD1, QRSL1, C1orf167, DMXL1, TACC1, ST6GALNAC3, LUZP1, GRID2, DCTD, DAB2, SLC2A12, CCDC85C, LRRC7, TRIM23, THEMIS, ANKS1B, LARP7, VIPR2, FAM241A, GCM1, HMGCS1, TMEM215, SCAPER, FAM107B, PRSS12, CNTNAP2, JAKMIP3, KCNN3, NANOS2, KCNQ3, SLC25A16, PLEK, CDC123, POPDC3, USP7, NSG2, HAUS8, CNTN4, FBLN2, GLB1, KIF26B, SACK1H, NCAM1, C10orf143, ARHGAP26, EHMT1, ARL16, DIO1, PTGER3, ADD3, ADAR, KIF11, CTNNA2, N4BP2L2, TMEM235, ASXL3, CDC42BPA, FAT4, ARHGEF10, ARK2N, GRIA4, ADIRF, DLGAP3, MSH3, ADAMTS6, EPHB1, LRRC4C, ARID5B, CACNA2D1, PRKCA, SSX2IP, PTPRK, PAK4, CCDC154, DNA2, DQX1, PDE6G, VIRMA, IGFLR1, FHL2, GABRA1, SGK1, DMKN, CELF2, CHSY1, KIAA1549, CDK14, SHISA9, PRKN, KCNA6, KCNQ1, NRF1, PIP5K1C, FIG4, F13A1, PROSER3, DPF3, CRTAP, ZNF385D, CDC34, CEP170B, GRIK2, KIAA1671, HGS, TBXAS1, MYO5B, GHR, ABCC4, NTRK1, DCST2, BRD1, TBXA2R, ANKRD44, POPDC1, RORA, PBLD, TIMM17A, PDE3A, MANBA, CENPO, ALPK1, TAP2, ASIC2, SRFBP1, SEMA3D, FRMD4B, RNF150, DIP2C, NAV2, H6PD, ACOT7, OR4S2, COL5A1, DPP6, CCNA2, ASPH, SEMA4F, ZNF658, ZFPM2, MYPN, SSR1, MPP4, MZT2A, HSPB6, RTKN, WDR54, ADAM29, ANKRD30B, SCML4, HECW1, TLL2, PCDH15
Column: supplementary_1_snps_bbaf095.xlsx-SNP_annotation-vepGENE

Paper: PMC11894804
